Paper: PMC10246392 (part 3 of 4)
Gene lists read by software from the paper's tables and supplementary files (Rummagene). Names were converted to human gene symbols, whatever the organism studied; row order is not kept.

Column: 12915_2023_1613_MOESM3_ESM.xlsx-new_marker-Unnamed_0
Caption: embedding (t-SNE) clustering revealed 8 cell compartments, including 10 tenocyte (TC) subpopulations (TC1, TC2, TC**3**)  Additional file 3: Table S2. Differentially expressed genes of each cluster
Genes (2261): CALD1, IFITM2, GIMAP4, FIS1, SPP1, RAP1A, DNAJA1, ATP5MC3, SRGN, ITM2C, RPL13A, KPNB1, TBX21, TNFAIP6, SEMA5A, OSTF1, ITPRIPL2, CERCAM, NFATC4, VEGFB, ITM2A, ANGPTL5, CCN5, GPI, CXXC5, USP53, MAP3K2, GNPDA1, MIF, ARHGEF11, FKBP8, C1orf56, SHC1, ANXA6, RBM25, TAGLN, GNB2, ARID5B, PPP1R18, RBM39, CD4, FEZ2, LBH, HNMT, ANTXR1, NUCB2, PLAT, PER1, CXCR4, CLK1, SLC38A10, TRAM1, SERPINE2, SNCG, PHC2, SH3BGRL3, NAP1L1, ETV5, ANXA5, TPM3, HSP90AA1, DNAJB1, TCF4, TALDO1, OAZ2, CEBPD, RB1, COX4I2, EFHD1, C1QL4, SLC25A51, EPAS1, EMC10, C2, RPL26, ACTN1, EGR1, NDUFB10, ZNF703, ITIH5, FERMT3, SMDT1, NDUFS7, LIPA, MAP3K11, YBX1, CD163, PSMB8, IFFO1, PRRX1, CBX3, CDKN1A, DAZAP2, LAMC1, ZFP36, NREP, STEAP4, LAT, TNS1, TSPAN4, RNASE6, FYB1, LCP1, FBXW5, CSRP2, SORBS1, ETS2, SNX3, UNC93B1, COL12A1, MXRA5, ILF3, RPL35, ALOX5AP, FLOT1, ID3, FUCA2, LHFPL6, PILRA, KCNMA1, BLVRB, YIPF3, COLGALT1, RPL9, JAM2, PTPA, ICAM2, ARHGAP10, GOLIM4, YWHAZ, WIPF1, CD9, NR3C1, SCRG1, PRDX5, RHOQ, CDC42EP5, CYGB, LSP1, BCAT1, OGFRL1, DNM1, MGST1, RPL21, ELF1, COL5A3, EMP1, EIF5B, CFL1, CTSK, ARPC5, FGF2, MALL, RDX, CCL21, SORBS2, RASSF3, BCAP31, AP2M1, IL1R1, CCL5, CBX5, PNISR, PRELP, PRDX1, MMP2, NDUFB4, PRDX2, CNN1, RAC1, SGCB, UQCRQ, AKT1, ENO1, USP9X, CD53, FKBP1A, CCR1, CRIM1, PDLIM7, NDUFA11, TINAGL1, SFPQ, MAT2A, MYLK, UQCRB, NR2F2, COL16A1, BCL6, ARL6IP1, STT3B, TUBB6, YBX3, SH3BP2, RPL27A, TAPBP, MYH9, KANK2, SEMA3C, SLC11A1, ADAP2, WDR11, EHD2, CALM1, ATP5MK, ANAPC11, NABP1, RPL31, TIMP1, UBE2L3, GRN, SELENOF, RGCC, SERPINE1, AHNAK, MYCT1, KLF2, LASP1, RPS28, ARRDC3, EBF2, EEF1D, MKNK2, TCEAL9, STMP1, ABTB1, PSMB9, CKB, GADD45B, HES4, NEDD8, ADIRF, SRP9, CDKN1C, NME4, CD3D, ZYX, MSRB3, RPS24, SDC2, COL5A2, SUMO3, SDC3, RPS8, KTN1, COXFA4L2, SLC3A2, FTL, NUCKS1, AP2S1, FAM20C, RPS17, ABI1, ANXA2, RPS23, MDM4, NAGK, TLE5, LIMA1, GM2A, LSM4, MRPL20, RABGAP1, PPP3CA, CDK2AP1, PLN, MAPK11, LDAF1, OAF, FSTL1, WTAP, NACA2, NINJ1, RNASET2, SSR3, YWHAE, TMT1A, HLA-DRA, TBX2, NCF1, MT-CO3, PKM, LTBP4, RPLP1, RERGL, ITGA5, MYL9, ALDH2, NFIA, ALOX5, SUB1, ABI3BP, ARGLU1, PLOD1, MGLL, CNDP2, LMO4, MMP21, VPS28, ELOB, GABARAPL2, SYPL1, HLA-DQA1, CABIN1, NUFIP2, TMBIM6, SET, PPP2R1A, NCKAP1L, FAM162A, MYH11, KMT2C, IER5, ATP5PO, CAPN1, HLA-F, SNRNP70, TPPP3, RPS18, MCOLN1, OGN, DDIT3, PPP1R12A, NCOA4, PLCB2, PLP2, DNAJB6, RPS29, GOLGB1, SCAND1, HSP90AB1, PTP4A3, GIMAP7, UQCRC1, KLF10, CSK, APH1A, SLC43A3, TPM1, PRR13, ARPC1B, CILP, PLPP3, CLIC1, CD300A, GLG1, RPS27, ASPN, IRF1, SNU13, SEC14L1, RPL17, NRP2, MCRIP1, DEPP1, RAP1B, P2RX4, NFE2L2, AHR, NDUFB2, SLC40A1, CD99, SPAG9, DGKZ, MTSS1, GPAA1, HLA-DOA, SELE, PDLIM3, ARL4C, COXFA4, ANAPC16, ITGA10, RPL11, G3BP1, WWP2, MCL1, MAFB, CD63, BOC, FBXO32, STK4, PFDN5, DRAP1, CEMIP2, NDUFB5, YWHAH, CD34, ZNF503, LIMS1, RNF149, CREB3L2, TUBA1B, RHOA, MFSD1, SDCBP, DENND2B, ATP5F1B, NDUFA13, PDGFRA, STOM, DDX21, SNRPD2, HLA-E, PXDN, EDF1, PPP1R9B, NFAT5, GAS1, NT5DC2, IER2, LMAN1, CD248, RGL1, CLEC3B, EPHX1, KDELR2, TIE1, THBS1, ATF4, ADPGK, PPP1R14B, MRPL41, PIM3, GSTO1, CAP1, FGD5, PDXK, LPP, FXYD1, HBA2, UBE2D3, POLR2F, RPL29, TREM2, CLSTN1, RPL39, C1orf21, BEX3, FLNB, PTK2, PMEPA1, PABPC4, RPS6KA3, RNF13, CPE, KCNJ8, MT-ND3, SLIT3, MBP, CAV1, CITED2, GDI2, TMEM147, PGAM1, SRSF6, ADGRE5, WDR1, CLIC4, TMEM176B, CAVIN3, MYOC, ERGIC1, EIF4G2, FGFR1, NCF2, LST1, TUBB, AQP1, DHRS3, ATP5MG, SUN1, SRSF4, HNRNPA3, ENG, PROCR, SIPA1, MT-ND2, TCEAL4, ABLIM1, FAM133B, SH3KBP1, CD302, COX4I1, PTBP1, ANKH, TRA2A, MX1, MRPL52, ACAP2, H4C3, ITM2B, EIF3A, RASGEF1B, VAMP3, FAP, PFKP, MS4A6A, HPCAL1, DUSP11, RPL32, CAPS, CEP350, ID2, DYNC1LI2, ICAM1, UCP2, RAPGEF3, WTIP, EVA1B, ME2, NAMPT, PGLS, ABHD17A, HNRNPA0, FLII, HTRA1, ADAMTS9, CCDC80, CD59, PDE5A, HLA-DRB5, IFI16, CLTA, CCN1, GLRX, LYZ, CKAP4, OLFML2B, MRGPRF, CDV3, ABCA1, ATP5F1A, ENPP1, APLNR, H1-0, UACA, ANGPTL2, TGFBR3, CAMTA1, HSPB1, SUN2, IFI27, CDH13, FAM3C, CDC42SE1, GPR34, SLA, ADAMTS1, CIITA, OXA1L, MEOX1, HLA-DQB1, SYNPO2, MELTF, HLA-DQA2, CYBRD1, PRMT1, SMIM14, SLC16A3, CELF2, CCND1, FOS, SNRPG, MYL12A, SLC25A37, SPEG, RPL4, RBM5, AFDN, BRI3, CYP1B1, OST4, RNPEPL1, LYN, CAPG, HLA-DMB, XAF1, RNMT, TECR, SIGIRR, DST, NECTIN2, RPS16, SLC44A2, STX4, RPS13, CCND2, DPT, TUBA1A, STMN1, PDLIM1, CYB5R3, ENY2, TM4SF1, RPL28, THBS3, TMEM176A, GSDMD, RBM6, RPL22, SSR2, GLIPR1, VMP1, NDUFS6, PYCARD, HEY1, P4HA1, SIRPA, RPL36A, CRLF1, MAPRE1, GRINA, GPR183, NDUFV1, SH3BGRL2, PABPC1, BNIP3L, PDGFRB, TSPAN14, CPM, TGFBI, AKAP1, MATN2, PTPRE, AIG1, PSMB3, MRPS21, ARL8A, VAMP5, TMEM59, ESAM, ADAM8, IGFBP5, EIF3L, PABPN1, ATP1B3, PDIA6, EDNRA, FNBP1, SERPING1, PLS3, CIAO2A, SPI1, ATP6V0A1, MT-ND5, CREBL2, IDS, LAMP1, SAR1A, PTAFR, HAVCR2, BMP1, RPLP2, PDLIM4, COX8A, GPATCH2L, CUTA, NAA10, SLC8A1, CLU, RCAN2, VTI1B, ATP5MC2, RBX1, GLUD1, EVI2A, SGK1, RPS21, LAMTOR1, SPCS2, ZNF385A, IRF8, WDR83OS, TAOK3, NDUFB11, NCOR2, PLXDC1, ATP5MC1, PBRM1, ARHGDIB, PSMB5, NLRP1, IFT25, KIF1B, ROCK2, COX5B, CD55, KDSR, DKK3, S100A16, EIF3G, CD81, SMS, RABAC1, ITGA1, RBM47, RPL8, MYC, PTPRJ, DEGS1, CIAO2B, COL18A1, RPS3, LTB, RHOC, GSTM3, EMILIN1, SEC61A1, EIF3K, CDO1, EID1, SNX10, VCL, HNRNPDL, ADD3, RPL41, TPM4, LTBP2, PCED1A, MRC1, LRRFIP1, PPP1R14A, BCKDK, HEXB, KMT2E, SF1, GATM, CAVIN2, PAPSS2, CSPG4, RPS14, CAVIN1, MMRN2, GPX3, CD36, NR1D1, GPX4, ECSCR, FOXP1, PRCP, RPL35A, RPL5, GABARAP, TOB1, GSTK1, MS4A7, S100A4, CAB39, LTBP1, EMP2, SERPINF1, AKAP9, EMP3, ADH5, SOCS3, SNX9, AP3S1, BAG3, ARPC4, RBPJ, LAMA4, RPS4Y1, SYK, TBC1D14, ATP2B4, NDUFA6, PCBP1, SELENOW, IER5L, SEC31A, HLA-DRB1, REL, RNF145, GUK1, PAK2, COL6A3, ANTXR2, PRKG1, RNF213, ATP6V1F, EPN2, SELENOM, COMMD6, LAMB2, ISCU, PLEKHM2, ATM, OAZ1, C3AR1, PECAM1, STX7, ADCY4, SRSF3, ID4, MCTP1, PDE2A, COMT, LRP1, JAK1, CALCRL, GLIPR2, HMOX1, ENAH, CYP2E1, GRK2, NENF, KIRREL1, CLTC, HDLBP, MLXIP, WASHC4, PET100, CCT4, CD37, STK17B, NFKBIZ, GNG11, RGS5, TXNDC12, SMARCD3, EWSR1, SH3BP5, RRAS, HSPA1B, CRYAB, PSME2, HDAC7, IL6ST, S1PR1, CCT6A, COL4A1, BSG, ANKRD10, HNRNPM, STXBP2, SLC25A3, APEX1, VDAC2, ARHGAP4, MT-CO1, ENTPD1, COPZ2, PSMB1, TAGLN3, CCDC88B, HLA-DMA, TM9SF2, SRRM2, TNRC6B, IFNGR1, BLVRA, LMBRD1, GALNT2, LUM, OTULINL, LAPTM5, PTTG1IP, MAP7D1, KANK3, HCFC1R1, CDH6, MORF4L2, TBXAS1, MT1F, CHID1, EGFL7, ADAM10, QKI, ECM1, LGALS12, PIEZO1, TIMM13, PODXL, C12orf75, RPL30, TSPAN9, ADAMTS18, IFNAR1, CRIP1, CASKIN2, RPL12, TFPI, RPL36, SLCO2A1, MAP7D3, DPM3, IRF2BP2, TSPAN2, DOCK6, NR4A1, GAS7, AKAP13, FN1, NEXN, GNG2, ZFP36L2, SCARA3, ANXA1, PARVB, RASIP1, RHOBTB3, PTPRC, PPP1R12B, EIF5A2, CKLF, GLUL, ZBTB20, GNB4, SRSF2, NDUFS5, SIGLEC1, SLC2A3, CCL14, RETREG1, SP100, DIXDC1, RPL18A, TAP1, SYTL2, CYRIB, CRISPLD2, TRIOBP, SOD1, ITPRID2, RPL36AL, DPP7, TXNIP, PRNP, PTPN6, PPP1CA, FPR3, ADCY3, RPL19, TNFSF13B, IGFBP7, STEAP2, NDUFA3, CXCL12, TLR4, SNRPE, PPM1F, MDK, REX1BD, ELOC, SCN4B, SMTN, TUBB4B, FUCA1, COL8A2, RBMS3, AK1, ACKR1, ADAR, EEF2, EHBP1L1, ZFP36L1, MARVELD1, SPINT2, CALM2, LOXL2, HSP90B1, CYTH1, CD83, MT2A, TPTE, VCAN, MT-CYB, REXO2, SOD2, AKR1A1, HCK, STING1, PALMD, ERG, MAMDC2, IL18, DBNL, HLA-C, TMED2, SLC7A7, FXYD6, PEBP1, GJA4, PSD3, HSPB2, SNRPF, TOB2, LYL1, CLEC11A, OAT, NDUFA1, ID1, DDX51, SLC25A52, HSPE1, CRTAP, RSU1, NISCH, M6PR, SYNE1, NBL1, BAX, RNPEP, PRDX4, RPL22L1, FLT1, CCM2L, BASP1, ARID1A, CLDN5, PDE4DIP, MDH1, RPN2, NFIB, PIAS1, WASF2, NDUFB3, PDCD6IP, ARHGAP45, KLF6, CSF1R, GNG12, PGK1, FCGBP, CCDC3, CAV2, CD2, TSC22D1, S100A10, BCAM, SPNS2, TGOLN2, NAV1, FCER1A, TMOD3, LILRB4, FNDC1, SH3BGRL, EFR3A, SRP14, CD86, PLVAP, CACNA1H, NDFIP1, DOCK2, HNRNPU, ATP5PD, PLTP, FMNL1, CTTN, EIF2S3, GUCY1B1, CTSC, S100A9, ANGPTL4, ASAH1, ITSN1, NDUFB1, ZC3HAV1, NFKBIA, CHN1, SEM1, BST2, COX7A2, TIMP2, MAGED2, FOLR2, RAMP3, ANO1, ITGAV, RPSA, MT-ATP8, ARHGEF7, ADRA2A, LUC7L3, TRA2B, HYAL2, SRI, PLPP1, FOSL2, FOSB, NUPR1, SSR4, THY1, INAFM1, USF2, CD47, LY6E, POSTN, RAB11FIP1, SON, RPS20, UBC, CYTH3, RPS2, RTN3, ARHGAP1, MYO5A, MSR1, TMEM273, TRIM28, RAB32, NFE2L1, ATG3, PREX1, PPP4C, CLEC12A, KLF4, ACP5, FAM114A1, GAPDH, ADAM15, ASPH, ZNF428, SMOC1, SLC7A8, CLEC10A, SLC29A1, CLEC2B, PEPD, VIM, CYTH4, PROS1, WWP1, PTPN12, DOCK9, ARPC3, BMP2K, VPS13C, BAZ1A, PTP4A2, FILIP1L, AGRN, LRP10, ISYNA1, PIK3AP1, TMEM259, EVL, AEBP1, EIF4EBP1, SNRPB, NDUFS2, FCGR3A, SERTAD1, DAP, KRTCAP2, NOVA1, RBP4, PRKACA, GOLGA3, VAMP8, RPL24, CMKLR1, AMD1, C11orf96, GGT5, NUAK1, TMED9, SWAP70, AKNA, DDIT4, MGST2, GIMAP6, CHCHD10, RPL23, FMOD, TFEC, PHKB, UQCR11, IMPDH1, NHERF2, RIN3, ARRB2, DIPK2B, CCDC102B, TWF2, SKP1, NKTR, CD84, FLNA, SPATS2L, CORO7, JUND, KIF5B, ARHGEF15, TIMP3, GNS, UBXN4, MGAT4A, SLC25A5, CIB1, NEU1, MXRA7, RCN3, MPEG1, PCF11, CD44, INTS6, EFEMP2, ATP6V1B2, CSTB, PPIB, WWTR1, AOC3, SPARCL1, GOLM2, ARHGDIA, RPS5, MXD4, RPL10A, ESYT2, MAGED1, FCGR2B, CD93, TSPAN3, SLC1A5, EIF1AX, EIF3D, STAB1, TENT5A, RWDD1, THBD, SNX29, RPL38, IGSF6, CTSA, COPE, ATXN1, SDF4, TSPO, FIBIN, VKORC1, SNTB2, FXR1, IRAK1, ITGB4, CTSF, FSCN1, HIC1, UGP2, CYYR1, UQCRH, RPL34, ELN, HSPA5, CD151, GUSB, CCNL1, SPCS3, MYO1G, TMA7, RASSF2, SKIL, DEK, TMEM160, FBLIM1, TBC1D9B, ECRG4, ELK3, TNXB, TACC1, PRKDC, PTEN, CD7, TNFRSF14, CD74, HEXIM1, ALKBH5, UGDH, NNMT, CTSH, ACAN, GMFG, HADHA, CRIP2, RNH1, C1orf122, QSOX1, UTRN, AP2B1, CD164, F13A1, ALKBH7, PARM1, MYO9B, SNX2, ACAP1, SPRY1, TPP1, PKP4, MARCO, SNED1, LCP2, TKT, PNRC1, SETX, ETS1, MAP4K4, SSC5D, ANXA4, WNK1, MT1E, DMXL2, MRTFB, DAB2, THBS4, EEF1A1, TNFRSF11B, P4HB, SPTAN1, MAPK3, FBLN1, PLSCR1, TNS2, MYO1C, VOPP1, ADAMTS2, PLEKHA1, EFEMP1, RNASE11, PLAC9, MPRIP, ASAP1, JDP2, NT5E, METRNL, RSRP1, PTBP3, S100A6, EIF3F, LAP3, AGTRAP, VEGFA, LIFR, RAB13, LGALS1, AKR1C2, ATP5F1C, RAB11A, SLC9A9, NECAP2, REEP5, IER3, RAMP2, EIF4B, BTG1, ATP5PF, CTSZ, ENSA, SOX5, MACF1, HNRNPA1, THRAP3, DYNC1H1, ADGRL4, GSTP1, EVI2B, SLC39A14, MFAP4, VASN, MT1M, VPS29, IL7R, VAPA, C1QA, SQOR, WSB1, CPVL, UQCC5, TMSB4X, GPRIN3, RAB8A, CALR, FNDC3B, ACTA2, RTN4, AHNAK2, GAA, YWHAB, ANKRD12, EBF1, RPS6, NDUFB7, LGI4, SERPINA1, GOLGA2, HCLS1, PLA2G2A, HLA-DPB1, SKI, SPTBN1, IL10RA, MT-ATP6, CHMP4A, DPYSL2, RAPGEF1, FABP4, SCAMP2, RPL10, FOXO3, COL6A1, JUN, LAMB1, EHD4, TMEM43, CCNL2, HSBP1, GIMAP8, RNF181, C1QC, MYO1B, TMSB10, TMEM50A, SMOC2, ARL6IP4, APRT, EIF2S2, HMGN1, PRPF38B, CTSL, FOXO1, NHP2, PDLIM2, B2M, CCDC88A, CANX, RPL37, STAT3, TPD52L2, MBNL1, CAPZB, PLXDC2, LITAF, NCAPG2, RPL23A, PKN1, CDC42BPB, PIK3R1, RPL3, SAMHD1, IL3RA, SELENBP1, RAB7A, SPRED1, INF2, MT-ND4L, MICOS10, MFSD12, ANGPT2, RPL14, CD48, OSTC, HLA-DPA1, DNAJB4, CBX6, ARL6IP5, NPDC1, RPL7A, NTRK2, FBLN2, CMIP, SLC15A3, LTBP3, CD109, PCSK7, AP1B1, ANXA11, NDUFA12, MARCKSL1, VSIG4, LYVE1, CORO1A, TNC, JAG2, SNX5, TXNDC17, TTC3, RORA, EEF1B2, ARL2, ARHGAP42, PCOLCE2, ABHD12, PEAK1, RPS3A, COLEC12, TPM2, MTPN, PLEKHO2, MKNK1, FAU, MPP1, GRB10, DDR2, STAT5A, POLR2E, PSMD7, CAT, UBA2, ZFAND5, NAA38, PLIN2, ACVRL1, RPS11, LAMP2, XRCC5, IQGAP1, PDCD5, DDX3X, HLA-B, RBPMS, A2M, H3-3A, PRXL2A, CSRP1, TBCA, ANP32A, EPHB4, FKBP10, TSPAN7, OPHN1, TMEM256, HCST, TMEM123, DAPK1, ARAP1, LMOD1, AHI1, PMP22, MRC2, CSF1, MSN, PRG4, MYL12B, ARF6, UBL5, SRSF7, SELENOP, COPRS, CYCS, PHLDB2, CEBPB, SELENOH, MGAT1, SLCO3A1, B4GALT1, KDM6B, CDH5, HPS1, RPS19, ATF3, SHISA5, PSAP, RHOG, NAGA, MXRA8, ATP5ME, MRPL33, CHMP3, ATP5MF, NME3, TPCN1, HEBP1, BBLN, PNPLA2, COL3A1, SHKBP1, SERPINB1, CILP2, RXRA, MAN1A1, PRMT2, POLR2A, ZFHX3, BRD4, H3-3B, GNAS, FKBP15, LGALS9, JUNB, ABHD2, ZEB2, RAB10, CAST, TRIR, TMEM258, IQGAP2, VWF, COX7A1, COX17, PPP6R1, DUSP23, NOP10, DNAJB12, PGF, RACK1, LAMTOR4, C1S, HSPH1, UBB, SGCE, EPB41L3, APMAP, MYOF, LILRB2, ATP6V0B, PKD1, SORBS3, GIMAP1, CD69, DSE, IFI6, TSC22D3, CCN2, C1R, TNFSF10, DAAM1, CHPF, CRYL1, GRB2, CD68, XRN2, ARPC2, ECE1, MT-ND4, PLAGL1, LSM7, SELPLG, DNAJB11, CYBA, ATP6AP2, C1QTNF1, EMCN, NR4A2, LY96, PHLDA2, LGALS3BP, LILRB5, UBL3, ROCK1, CREG1, MGST3, NARS1, S100A11, LIMD2, ITGA2B, NFIC, PNPLA6, MACROH2A1, RGS10, TAGLN2, HNRNPH1, HES1, ME1, ACKR3, ADA2, PXN, INPPL1, FABP5, TSHZ2, RPL6, LRRC75A, MYO1F, SPG21, TNS3, SLC4A7, RPS15, TMC8, ACTR3, SAT1, HSPD1, LGMN, UBA52, TCIRG1, INPP5D, UAP1, CLEC7A, NEURL1B, TNFRSF1A, FCGR2A, IFI27L2, PLXNB2, ATOX1, FHL1, FUS, CTNND1, ECM2, RESF1, DUSP12, IFI44L, RTL8C, CXCL16, COLGALT2, ACADVL, PTPRB, ROBO4, CYBC1, LOX, LTC4S, GOLGA4, LIMS2, SNRPB2, ITGA7, FCER1G, NDRG1, VASP, PLEKHH3, EIF4G1, SHANK3, ITSN2, NDRG2, RAC2, TXN, PTPRM, GFPT2, LPAR6, HSPA1A, TAF1D, ARHGAP5, MEF2A, MYDGF, EMILIN2, HNRNPF, MAF, RRBP1, ARL8B, NAIP, DENND4B, LAMA5, CARD16, ATP5F1D, SH3GLB1, PALLD, WAS, MAPRE2, ADIPOR1, RASA4, GALNT15, DUSP1, VMA21, JAML, RPL27, FERMT2, EPB41L2, IFITM1, IFNGR2, ANPEP, CYFIP1, TUBA1C, GUCY1A1, GLMP, PTPN18, DOK2, LDHB, ITGAM, RASSF4, GJC1, NTAN1, RNF130, COL14A1, GLS, RPS26, PLEC, AKR1C1, BLOC1S1, ATP1A1, PHLDB1, ABCC9, PSMA7, LHFPL2, PRRC2C, EPS8, PICALM, SOD3, CAPZA1, SLC38A2, ITGA6, PRKACB, C5orf24, NID1, TBL1XR1, AP2A2, FRMD4B, RARRES2, NCK2, TCF7L2, PPP1CB, CD276, ERP29, PDGFA, COX5A, ISLR, CAPN2, TLE4, PLAU, RPS7, NCOA7, CD14, COMP, RPS9, LRRC32, PFN1, ACTR2, TMX4, CD3G, ANP32B, BRD2, VWA1, PPIC, HIPK3, ERP44, ARL4A, MMP14, COL5A1, ARHGAP9, NFIX, ATN1, LMO2, SBDS, FBN1, PHLDA1, ATG16L2, SCP2, BTF3L4, BTG2, AKR1C3, SSPN, COL1A2, SLC25A6, ADGRA2, OGA, PPIA, TNFRSF1B, MIDN, ATL3, FADS3, MOB1A, GTF2I, NACA, RPLP0, SPOCK2, NRIP1, NOTCH1, BMPR2, TYMP, OS9, ATP5F1E, MT-CO2, PRPF40A, RBM8A, PARP14, SLCO2B1, TCF25, FRMD4A, LAIR1, MERTK, ATP8B2, UBE2K, ZNHIT1, AKR1B1, PRSS23, ESD, SURF4, C5AR1, HOMER3, HMGN3, TRIP6, MVP, ABRACL, CCDC50, TPI1, RND3, ACTN4, DUSP6, SEC62, TBCB, PDIA3, RAB31, KIAA0930, GGA1, USP15, C1QB, ATP6V0D1, CARD19, EPS15, FTH1, TGFBR2, TMEM167A, SSBP4, COX14, CTDNEP1, BBX, SARAF, RNF135, PCYOX1, HEXA, THEMIS2, BHLHE40, MS4A4A, PTMS, TNFAIP2, HERPUD1, PLEKHB2, EZR, TGFB1, MRPL57, IGFBP4, CCDC85B, RAB34, RALGDS, PDLIM5, APP, GNB1, ITGA8, POLR2L, ATP5MJ, MARCKS, LUZP1, MPG, CHRD, SLC7A2, IL13RA1, FGFBP2, AIF1, CST3, DNM2, ATRX, RPN1, TRPS1, IQSEC1, CD320, CHD9, GAS6, HEG1, UBXN11, GNA15, CD52, ARL1, STK24, SHTN1, VAT1, VPS35, KCTD12, DDT, ITGB5, LDHA, PLK2, CAPNS1, ATRAID, ARHGAP30, CFD, RPL18, GRAMD4, IMPDH2, CCPG1, APOE, TLN1, TGFB1I1, CORO1C, ADCY7, CLCN7, PFKL, GPSM3, PTMA, GYPC, LGALS3, ITGB2, MT1X, HNRNPA2B1, PAM, NSA2, COX20, EMB, PSME1, ZNF706, MAP3K20, CMTM6, SULF2, SYNE2, COL1A1, SLC43A2, IL32, COL4A2, DNAJB13, DLC1, CDC42, HSPA6, COX7B, ITPR2, LAMTOR2, FAT1, ARF3, AGPAT2, PAIP2, SPARC, ACTB, COX6B1, GNAQ, AGFG1, FAAP20, SOX18, TTYH3, FAM91A1, DRAM2, SERBP1, CTNNB1, ADGRF5, BGN, MGP, DCTN2, UBALD2, C1orf162, PDK4, NRP1, ATP6V0E1, TMEM45A, PRDX3, DSTN, TMEM127, IVNS1ABP, C6orf62, IFRD1, TLR2, HP1BP3, NPL, RPL13, MEF2C, H2AZ2, PHACTR2, NIBAN2, TPT1, MNDA, PDGFRL, COX6A1, PPT1, DYNC1I2, FKBP9, RGL2, FAM50A, MT-ND1, H2AJ, SERF2, PLEK, ACTG2, HNRNPK, CDC37, ITGA11, PRKCD, CCT3, CTSS, RPS15A, TUBGCP2, FZD8, CAMK1D, DDX5, CLEC14A, PLXND1, LRRC25, POMP, COX7C, HMGN2, TMED10, NCF4, IFI30, SPHK1, IRAG1, CDON, KRT10, CORO1B, DCN, ATP6AP1, MAP1B, TRMT1, DUSP3, TJP1, NOP53, MTUS1, ADAMTS5, WDR26, ISG15, CD3E, GNA11, NIBAN1, GSN, ZEB1, PLAUR, JMJD1C, RAB5C, CLMN, ADAMTS6, EIF4A1, RRAD, EFHD2, PEA15, FGL2, GPRC5C, MTDH, ANGPTL1, SCAF11, TYROBP, PLOD2, MFGE8, RPS25, ATP6V1E1, MCAM, GNG5, HSPA8, LCK, VDAC1, HSPG2, CHI3L2, RGS2, FXYD5, RETN, CFH, ITGB1, RIPOR1, CALM3, CMTM3, NPC2, MTLN, NASP, COTL1, HM13, DBI, KDELR1, CPQ, MPZL1, SPPL2A, FCHO2, TGFBR1, CCL2, SCARB2, PPIG, SKAP2, RAP2B, RNF187, CTSB, SERPINH1, SASH1, COX6C, APLP2, RNASE1, SH2B3, LMNA, COL6A2, SFT2D1, NICOL1, AP1S2, KCNAB2, MEF2D, SQSTM1, RPS27A, SOX4, S100A13, HMGB1, SYNGR2, GNAI2, PLA2G15, CSNK1A1, SLC12A7, RUNX1, LRPAP1, AXL, TMEM219, RHOB, NET1, PLD3, PPP1R15A, DHRS7, ARHGEF1, GJA1, EIF5A, APBB1IP, CNN2, NRN1, ARHGAP29, HLA-A, ADISSP, UBXN1, HIGD2A, UQCR10, NES, HBB, IFITM3, CTNNA1, AUP1, CAPZA2, THBS2, MAFF, CCNI, RPS10, FCGRT, CREB5, CNN3, LMCD1, ADAM9, ARHGEF17, CYBB, GLS2, SMAP2, JAG1, ATP2B1, YME1L1, C12orf57, CFLAR, RSRC2, SYNPO, SELENOT, GARRE1, MIS18BP1, FES, NUDT4, HINT1, HSPB6, LENG8, SLFN5, ITGAX, TMBIM1, TAMALIN, HNRNPD, CALU, CTSD, CRTAC1, SEC61G, SPCS1, LILRB3, PLEKHO1, MAPK1, SERPINB6, RPS12, ATP5PB, ILK, NOTCH3, FHL2, ATP1B2, RPS4X, MYL6, NOTCH2, MYADM, PIK3C2A, SNX6, SERP1, DNAJB14, LAPTM4A, NUP214, TRAPPC1, SUMO2, RGS19, CEP170, CNPY3, GPNMB, IGFBP6, NUCB1, PCOLCE, RGS16, ARHGAP18, TNFSF12, COL15A1, PCBP2
